Source: Rummagene, which extracts columns of genes from supplementary tables. Genes are given as human symbols even where the study used another organism, and not in the table's order.

Genes (11): RPS26 RPS23 RPS27 HTR1E RPS25 RPS24 RPS29 RPS28 RPS21 FAU RPS20
Column: OBR-26-e13962-s001.pdf-5-S34

Paper: PMC12531729
